Source: Rummagene, which extracts columns of genes from supplementary tables. Genes are given as human symbols even where the study used another organism, and not in the table's order.

Genes (26): ANAPC11, APEH, CAMK2B, CD47, CHST8, CLSTN2, CYLD, FBXL4, HLA-E, HSPH1, IRAK3, MAD2L2, MAN2A1, NOL9, NOP53, NPM1, PRKDC, RAB10, RAN, RAP2C, RPS6KA5, RRM1, SMARCA5, SMC1A, TEX14, TRIM13
Column: NIHMS2045162-supplement-Supplementary_Table_2.xls-GO_MSC-KSvsMSC-KSHVKS_Long-Unnamed_118

Genes (24): BAIAP2, BCL10, CHMP5, CLSTN2, FBXO4, HASPIN, HNRNPU, INCENP, KIF22, LPIN1, MCTS1, MYBBP1A, NFAT5, NTNG2, PLD1, POLR3G, POMT2, PRAP1, PSMA6, RPS7, RPS8, SNF8, SPHK1, SUGT1
Column: NIHMS2045162-supplement-Supplementary_Table_2.xls-GO_MSC-KSvsMSC-KSHVKS_Long-Unnamed_119

Genes (24): AGTR1, AKAP8, ATP5IF1, CCT2, CD300A, EDEM3, EPS8, FGD1, HRH1, IL31RA, MAD1L1, MAD2L1BP, MYBL2, NAA50, NOTCH1, NTNG2, PA2G4, PDE4D, PSME3, PSMG2, PWP2, RAD50, RAPH1, WNT10B
Column: NIHMS2045162-supplement-Supplementary_Table_2.xls-GO_MSC-KSvsMSC-KSHVKS_Long-Unnamed_120

Genes (23): ANAPC1, APLP1, ARRB2, ATAD5, ATF7IP, BANF1, CHMP2A, DNLZ, EPG5, FANCM, FBXO17, HRH1, ITGA3, MRPS7, RPL35A, RPL5, SOX4, SPI1, STAG1, TACR1, TAF9, TRIP12, TSPO
Column: NIHMS2045162-supplement-Supplementary_Table_2.xls-GO_MSC-KSvsMSC-KSHVKS_Long-Unnamed_121

Genes (21): ALG1, ANAPC7, APC, ARHGDIA, BCL7B, BMAL1, CALR, DUSP3, EFNA2, KIF11, LYAR, MAD2L2, PSMA7, PSMC5, RAB11A, SPI1, SWAP70, TACR1, TOMM40L, UTP14A, VCP
Column: NIHMS2045162-supplement-Supplementary_Table_2.xls-GO_MSC-KSvsMSC-KSHVKS_Long-Unnamed_122

Genes (19): CASP3, CBL, CENPS, CFL1, CYP46A1, DCTN2, DKC1, HDAC8, INCENP, MAN1B1, MFHAS1, MRPL20, NCSTN, PRKCQ, PSMC5, RUVBL2, SRFBP1, TNKS2, UFD1
Column: NIHMS2045162-supplement-Supplementary_Table_2.xls-GO_MSC-KSvsMSC-KSHVKS_Long-Unnamed_123

Genes (18): B3GNT9, CCT3, CDC26, CDCA8, CHTF8, CSN3, CYLD, CYP46A1, DAB2IP, FAM13A, NAT10, NIFK, PNLDC1, PSMC2, PSMG2, SPATA33, TFRC, WDR46
Column: NIHMS2045162-supplement-Supplementary_Table_2.xls-GO_MSC-KSvsMSC-KSHVKS_Long-Unnamed_124

Genes (14): B3GNT2, BCL7B, CHMP3, DYNC1LI1, ECT2, GLMN, IL15, POLDIP2, POM121, RHOG, RPP40, RPS19, SMARCC1, UGGT1
Column: NIHMS2045162-supplement-Supplementary_Table_2.xls-GO_MSC-KSvsMSC-KSHVKS_Long-Unnamed_125

Genes (15): ATRX, DYNC1LI1, FBXW5, GET4, HLA-E, KIF3B, MACROH2A1, MYOC, NAGLU, NSA2, PARK7, PLXNC1, RRP15, TASOR, TRIM71
Column: NIHMS2045162-supplement-Supplementary_Table_2.xls-GO_MSC-KSvsMSC-KSHVKS_Long-Unnamed_126

Genes (15): B4GALT7, DRG1, DVL1, INO80, NAA10, PAG1, RIN2, SMARCC1, TNKS, TRIM71, TSR2, TWF1, UBL5, WASHC5, WDR3
Column: NIHMS2045162-supplement-Supplementary_Table_2.xls-GO_MSC-KSvsMSC-KSHVKS_Long-Unnamed_127

Genes (13): ANAPC15, CCT8, ERLIN2, FOXL2, HSPH1, IL6, INO80, KPNA2, LCMT1, NOL11, RMDN1, RPL14, STAG2
Column: NIHMS2045162-supplement-Supplementary_Table_2.xls-GO_MSC-KSvsMSC-KSHVKS_Long-Unnamed_128

Genes (12): CLEC16A, CUL3, EML3, EXOSC1, IL6, MZT1, NEK6, NOLC1, PLK1, PSMA3, SPCS1, TRIM71
Column: NIHMS2045162-supplement-Supplementary_Table_2.xls-GO_MSC-KSvsMSC-KSHVKS_Long-Unnamed_129

Genes (10): ANAPC15, ARID1A, ATG7, CUL3, EIF4A3, FBXL17, PEX3, RPS25, SSBP1, WDR26
Column: NIHMS2045162-supplement-Supplementary_Table_2.xls-GO_MSC-KSvsMSC-KSHVKS_Long-Unnamed_130

Genes (10): FAF1, GET4, HEATR1, HSPA1B, IL6, PINX1, PLK1, SEC13, SHQ1, ZFAND1
Column: NIHMS2045162-supplement-Supplementary_Table_2.xls-GO_MSC-KSvsMSC-KSHVKS_Long-Unnamed_131

Genes (10): ARID1B, ATP5IF1, CALM3, KRI1, MAP10, MRM2, PPP1R10, PSMA4, RB1, SDCBP
Column: NIHMS2045162-supplement-Supplementary_Table_2.xls-GO_MSC-KSvsMSC-KSHVKS_Long-Unnamed_132

Genes (10): ANAPC5, BOD1, CDC27, CLN3, EXOSC2, HSPA1B, KAT2B, RB1, SRP14, ZNF658
Column: NIHMS2045162-supplement-Supplementary_Table_2.xls-GO_MSC-KSvsMSC-KSHVKS_Long-Unnamed_133

Genes (10): ANAPC5, CCNF, MAK16, NCAPH2, NUP62, RAN, SUMO2, TLK1, UFC1, UTP23
Column: NIHMS2045162-supplement-Supplementary_Table_2.xls-GO_MSC-KSvsMSC-KSHVKS_Long-Unnamed_134

Genes (10): ACTR8, CDC27, CDC37, DESI1, FTSJ3, HNRNPU, MACROH2A2, NCAPD3, RIOK1, WFS1
Column: NIHMS2045162-supplement-Supplementary_Table_2.xls-GO_MSC-KSvsMSC-KSHVKS_Long-Unnamed_135

Genes (10): BYSL, EHMT2, NCAPH2, P3H4, PELO, POLA2, PSMF1, RPL7, SMARCB1, TRIB1
Column: NIHMS2045162-supplement-Supplementary_Table_2.xls-GO_MSC-KSvsMSC-KSHVKS_Long-Unnamed_136

Genes (9): MAD1L1, NCAPD3, NEK6, NOP2, PRICKLE1, SKA2, SMARCA2, USP36, USP5
Column: NIHMS2045162-supplement-Supplementary_Table_2.xls-GO_MSC-KSvsMSC-KSHVKS_Long-Unnamed_137

Genes (9): ATE1, BMERB1, CCNE1, CHMP2B, PBRM1, RANBP17, RBFA, RPF1, SMARCB1
Column: NIHMS2045162-supplement-Supplementary_Table_2.xls-GO_MSC-KSvsMSC-KSHVKS_Long-Unnamed_138

Genes (9): ANAPC11, ANAPC7, EMG1, GEMIN4, NF1, PARK7, SMARCA2, STT3B, TUBGCP5
Column: NIHMS2045162-supplement-Supplementary_Table_2.xls-GO_MSC-KSvsMSC-KSHVKS_Long-Unnamed_139

Genes (8): ANAPC11, HASPIN, MED1, MRPL44, NUP62, PRICKLE1, RRP7A, SHFL
Column: NIHMS2045162-supplement-Supplementary_Table_2.xls-GO_MSC-KSvsMSC-KSHVKS_Long-Unnamed_140

Genes (8): HASPIN, MAD2L1BP, OGFOD1, RPS17, SAE1, SART1, SLF2, UBXN2B
Column: NIHMS2045162-supplement-Supplementary_Table_2.xls-GO_MSC-KSvsMSC-KSHVKS_Long-Unnamed_141

Genes (8): ARID1A, CHMP2A, FBXO22, MAD2L1BP, NPEPPS, RACGAP1, RPL11, URB2
Column: NIHMS2045162-supplement-Supplementary_Table_2.xls-GO_MSC-KSvsMSC-KSHVKS_Long-Unnamed_142

Genes (7): APC, CUL2, GRWD1, LAS1L, METTL16, PRICKLE1, RAB11A
Column: NIHMS2045162-supplement-Supplementary_Table_2.xls-GO_MSC-KSvsMSC-KSHVKS_Long-Unnamed_143

Genes (7): AP4M1, C1D, CDK5, FEM1C, HDAC8, MRPS11, SEH1L
Column: NIHMS2045162-supplement-Supplementary_Table_2.xls-GO_MSC-KSvsMSC-KSHVKS_Long-Unnamed_144

Genes (7): CHTF8, EXOSC5, FBXL4, KIF2A, LRWD1, NAT10, PLK1
Column: NIHMS2045162-supplement-Supplementary_Table_2.xls-GO_MSC-KSvsMSC-KSHVKS_Long-Unnamed_145

Genes (6): DDX27, DPF1, PSMA6, SMC1A, TIMM50, ZNHIT3
Column: NIHMS2045162-supplement-Supplementary_Table_2.xls-GO_MSC-KSvsMSC-KSHVKS_Long-Unnamed_146

Genes (6): CHMP5, CINP, POLDIP2, SRP72, WBP11, WNT10B
Column: NIHMS2045162-supplement-Supplementary_Table_2.xls-GO_MSC-KSvsMSC-KSHVKS_Long-Unnamed_147

Genes (6): KIF3B, MACROH2A1, MTERF3, NAA50, RPP30, TRIP12
Column: NIHMS2045162-supplement-Supplementary_Table_2.xls-GO_MSC-KSvsMSC-KSHVKS_Long-Unnamed_148

Genes (6): ABT1, BMAL1, NAA10, STAG1, TIMM17B, TSR1
Column: NIHMS2045162-supplement-Supplementary_Table_2.xls-GO_MSC-KSvsMSC-KSHVKS_Long-Unnamed_149

Genes (6): DDX21, DDX54, MAN1B1, MFF, RAB11A, STAG2
Column: NIHMS2045162-supplement-Supplementary_Table_2.xls-GO_MSC-KSvsMSC-KSHVKS_Long-Unnamed_150

Genes (5): DCTN2, NOL10, NOL8, PPP3CA, PSMC2
Column: NIHMS2045162-supplement-Supplementary_Table_2.xls-GO_MSC-KSvsMSC-KSHVKS_Long-Unnamed_151

Paper: PMC12068558 (part 19 of 19)
